Gene lists read by software from the paper's tables and supplementary files (Rummagene). Names were converted to human gene symbols, whatever the organism studied; row order is not kept.

Genes (21): BCL6, CCR2, NLRP12, TGFA, CALML4, BSPRY, CASP4, IL1B, UCHL3, GLI2, ZNF135, ZNF217, ZBTB12, S100A12, TLR4, TNFSF14, SYT17, CEACAM1, TLR5, IL12RB2, PCDHGA10
Column: CTM2-13-e1165-s001.docx-4-Gene
Caption: samples with unique barcodes before pooling, library construction, and sequencing (Figure 1A and Table **S1**)  Supporting Information  Click here for additional data file

Paper: PMC9834504
